Gene lists read by software from the paper's tables and supplementary files (Rummagene). Names were converted to human gene symbols, whatever the organism studied; row order is not kept.

Genes (7): TRPA1, TRPC4, TRPM8, TRPV1, TRPV2, TRPV3, TRPV4
Column: 40662_2015_Article_16.nxml--Unnamed_0
Caption: a wide variety of different environmental conditions that can impact tissue homeostasis maintenance. Table **1**  TRP channel pharmacology and ocular cell type localizationTRPC1 -TRPC3TRPC4TRPV1TRPV2TRPV3TRPV4TRPM8TRPA1

Paper: PMC4655450
